Paper: PMC11406184
Source: Rummagene, which extracts columns of genes from supplementary tables. Genes are given as human symbols even where the study used another organism, and not in the table's order.

Column: mmc5.xlsx-Table_S4-Table_S4_Results_of_the_scLinaX_for_the_AIDA_dataset
Genes (139): TLR8 SPIN2B TSR2 RBBP7 RPS4X MSL3 SLC9A7 FLNA P2RY10 EOLA1 DDX3X SH2D1A SLC25A43 CHM DOCK11 INTS6L SASH3 MED14 LAMP2 RBMX RBM3 KDM6A ZFX WDR44 DKC1 FANCB IDH3G ZRSR2 TRAPPC2 PRPS2 HCFC1 ZNF81 SEPTIN6 PCSK1N BCAP31 ATP6AP1 EBP TRMT2B MORF4L2 FUNDC1 ARHGAP4 RPGR AP1S2 CSF2RA ARSD PRKX ARHGEF6 VAMP7 ASMTL STAG2 EIF2S3 OFD1 GK GAB3 APOO CD99L2 BTK PIGA ZNF275 BRWD3 HDAC8 UTP14A WAS PLP2 PIN4 CFP SLC25A6 AKAP17A ZNF41 STEEP1 MPP1 P2RY8 STS CD99 ZNF280C UBA1 TCEANC HMGB3 HUWE1 LAGE3 PUDP TBL1X ATP6AP2 ELK1 NXT2 ZNF75D TASL PGK1 SOWAHD ITM2A ACOT9 ZBED1 GEMIN8 NSDHL GRIPAP1 RAB9A RTL8C ELF4 RRAGB BEX4 NUP62CL NBDY GTPBP6 IDS PLCXD1 VMA21 AIFM1 ABCD1 TAB3 GSPT2 RADX LONRF3 SH3BGRL SMC1A ATRX GPR174 MAGED1 TBC1D25 TMSB4X SNX12 IL3RA RBMX2 CD40LG PDHA1 DHRSX XIAP HTATSF1 FAAH2 TMEM187 CYBB SYAP1 OGT RPL39 TXLNG MBTPS2 USP9X SLC25A5 TIMP1 EMD

Column: mmc6.xlsx-Table_S5-Table_S5_Results_of_the_scLinaX_for_the_Japanese_dataset
Genes (90): MSL3 MMGT1 ZNF75D ZNF275 KDM6A ELF4 RRAGB TFE3 MTMR1 TBC1D25 TSR2 PCSK1N FUNDC1 OGT DDX3X XIAP ARMCX4 SSR4 TXLNG HCFC1 DKC1 MED14 PRKX ENOX2 P2RY10 STS AP1S2 ARHGAP4 OFD1 ZFX TMSB4X HTATSF1 SYAP1 TRAPPC2 PGK1 VMA21 RBM3 BRWD3 GPKOW UBA1 TASL TMEM187 EIF2S3 GRIPAP1 MAGEE1 PDHA1 RPL10 PDK3 GAB3 PJA1 UTP14A CDK16 SH2D1A ACOT9 ZRSR2 SLC25A43 MORF4L2 TAF9B SEPTIN6 CD40LG TCEANC TBL1X WDR44 GSPT2 CUL4B DOCK11 HUWE1 FANCB RBBP7 PUDP PIM2 SMC1A AIFM1 CHM RAB9A CSTF2 GK TIMP1 SH3BGRL GPR174 ZXDA TAB3 ARSD MID2 RBMX BTK STEEP1 SOWAHD ARHGEF6 USP9X

Column: mmc8.xlsx-Table_S7-Table_S7_Case_control_comparisons_of_the_scLinaX_estimates
Genes (12): CHM NAA10 PRKX SMC1A TMSB4X DDX3X RPS4X USP9X TXLNG EIF2S3 PUDP TCEANC

Column: mmc9.xlsx-Table_S8-Table_S8_Results_of_the_scLinaX_for_the_XXY_karyotype_male_sample
Genes (48): ZNF275 TLR8 PGK1 KDM6A MECP2 MTMR8 SOWAHD USP9X ELF4 OFD1 SMC1A SLC25A53 DDX3X P2RY10 ZBTB33 IDH3G CYSLTR1 GPR174 SPIN2B STS PIN4 ARHGAP4 HUWE1 HAUS7 TCEANC ZNF75D CUL4B XIAP RENBP SEPTIN6 TIMP1 HCFC1 PUDP PIM2 MTMR1 ABCD1 FMR1 PRKX RPS4X CDK16 ATP11C TLR7 RBMX IRAK1 CASK TBL1X SSR4 SH3BGRL

Column: mmc10.xlsx-Table_S9-Unnamed_4
Genes (74): CD99 BEX3 USP9X RPGR LONRF3 IL3RA TMEM164 EFHC2 GK TRAPPC2 CRLF2 PUDP DKC1 ZRSR2 NYX FLNA LAMP2 RIBC1 CXorf38 UPF3B PLCXD1 ASMTL POLA1 BEX4 ARSD RPL10 GJB1 DOCK11 SASH3 P2RY8 FAM9C TBL1X BCAP31 CASK CSF2RA TREX2 C1GALT1C1 MED14 SEPTIN6 RBBP7 AMOT PRDX4 BCOR TLR8 ARHGEF6 TIMP1 TXLNG SMS INTS6L PIGA APOO RAP2C BEX5 ACSL4 MID1IP1 SLC25A6 NDUFA1 ZNF185 MTM1 DDX3X CLCN4 MED12 RPL39 RBMX ATP6AP2 MORF4L2 AP1S2 PRKX VAMP7 TMSB4X VCF2 TCEAL4 ELF4 SOWAHD

Column: mmc11.xlsx-Table_S10-Table_S10_Results_of_the_scLinaX_for_the_Tabula_Sapiens_dataset_summarized_per_organ
Genes (391): MID1 CHRDL1 FRMPD4 RBBP7 ZNF81 BRWD3 PHKA1 CYSLTR1 NLGN3 MAP3K15 ZNF449 SH3BGRL PRKX PRICKLE3 PNPLA4 CITED1 ZNF185 FHL1 HEPH FAM3A FANCB RTL5 ALG13 CCDC120 EOLA2 TIMM8A HAUS7 ZRSR2 CHST7 TFE3 FGF13 CXorf58 TMSB4X SRPX NSDHL PWWP3B SRPX2 ELF4 XG P2RY10 USP27X DOCK11 ELK1 TXLNG BCORL1 CLTRN POLA1 ACSL4 ARHGAP4 BCAP31 RNF128 GABRE NLGN4X TCEAL9 PLXNA3 WDR45 SLC6A14 TMEM47 MTMR8 NEXMIF KANTR PCDH19 MECP2 NHSL2 RPL36A-HNRNPH2 CLCN5 PJA1 TRAPPC2 IL2RG RAB9A PIN4 NHS SYP KIF4A MORF4L2 HCFC1 TSPAN7 PIR CHIC1 NYX PGRMC1 TSPYL2 STK26 TCEAL7 TMEM164 RP2 UXT XIAP SH2D1A SMARCA1 NAP1L2 SLC38A5 SPIN4 GPR34 CFAP47 WWC3 MAMLD1 GRIPAP1 MAP7D3 FGD1 CCDC22 TAB3 LRCH2 ZBTB33 GAB3 ARSH GPR173 CTPS2 PDK3 HMGN5 TLR7 ZNF280C NKRF OCRL FAM120C JADE3 ZNF182 PHF6 ABCD1 CYBB GYG2 IGBP1 SMIM10 GPR82 CXorf65 STAG2 CSTF2 RRAGB WNK3 NOX1 CENPI GPRASP1 ARHGAP36 ZDHHC9 TBC1D8B XPNPEP2 TKTL1 THOC2 RBM3 TMSB15B PRDX4 SLC25A5 OFD1 GNL3L CUL4B TAF7L TLR8 SYAP1 HDAC6 ARMCX1 PSMD10 DDX3X TMEM31 VSIG1 USP9X ARR3 RAB9B CETN2 TSC22D3 TRMT2B ATP6AP2 ASB9 SYTL4 NUDT10 SPRY3 HDX OGT EMD TAF1 F8 YIPF6 CDKL5 ARMCX4 IL1RAPL1 RGN SUV39H1 RADX PRPS1 KLF8 EFNB1 FMR1 MAP7D2 ATP11C RAI2 GCNA MAGT1 GK FUNDC2 MXRA5 RPS6KA6 GPM6B AMMECR1 FAM156A RLIM UBA1 SCML2 OTUD5 BGN ADGRG2 RBMX PGK1 PLS3 ZC4H2 KDM5C ACOT9 ACE2 MTMR1 RBM41 TMEM255A SMIM10L2B LAS1L TSR2 ANOS1 SH3KBP1 TMEM187 ZNF711 ARL13A HCCS DIPK2B SLC35A2 LANCL3 STEEP1 ARMCX2 RPL39 KCNE5 EIF2S3 TSPAN6 GPC4 EDA ATG4A GRPR ZNF674 PTCHD1 DACH2 RS1 TMEM35A G6PD RENBP COL4A6 MED12 KLHL15 BEX1 SMC1A MAOB ZNF41 STS MBNL3 DLG3 SLC25A53 PRRG1 TCEAL5 MID2 UPRT PAK3 RBMX2 ARSL HUWE1 SPIN3 TBC1D25 TIMP1 RPL10 PBDC1 ATRX UBE2A BTK BCLAF3 NDUFA1 RPS6KA3 ZMAT1 ARMCX5-GPRASP2 PIGA BRCC3 SLITRK4 ZNF275 EBP RBM10 AIFM1 SLC25A43 PHKA2 ENOX2 SYTL5 EIF1AX SOWAHD TENM1 WDR13 DIAPH2 MOSPD2 AP1S2 KDM6A MCF2 ARHGEF6 PNMA3 AVPR2 GRIA3 ZNF630 CASK INTS6L CLIC2 ARSD KLHL13 CD40LG VSIG4 ARHGAP6 MED14 APOOL MCTS1 SEPTIN6 CNKSR2 RAB40A GEMIN8 PABIR3 IQSEC2 SHROOM4 TBL1X SCML1 CLCN4 PCDH11X PRRG3 MTM1 EOLA1 MSN MORC4 NAA10 RAB39B CXorf38 RPS4X STARD8 REPS2 ZNF75D ZDHHC15 SHROOM2 PPP1R3F PUDP KRABD4 MSL3 ARMCX3 ARAF TASL RAP2C NUP62CL PHF8 IDH3G PDZD4 NXT2 GPR174 TAF9B USP11 TCEAL3 PIM2 AMOT SLC6A8 EDA2R GPR143 BCOR HPRT1 HTATSF1 UTP14A IL13RA1 HDAC8 SLC25A14 CHM VCF2 IL1RAPL2 FTSJ1 CLDN2 ATP7A NKAP XK SPIN2A TCEAL2 MAOA HS6ST2 SLC16A2 MOSPD1 AR NDUFB11 ZFX IRAK1 NAP1L3 DMD TMLHE POF1B DNASE1L1 COL4A5 EGFL6 OPHN1 BEX4 LONRF3 GABRA3 TCEANC APEX2

Column: mmc12.xlsx-Table_S11-Table_S11_Results_of_the_scLinaX_for_the_Tabula_Sapiens_dataset_summarized_per_cell_type
Genes (410): PAGE2B SNX12 SMARCA1 NKRF RAI2 ZFX BRCC3 RBMX2 XK AIFM1 BTK SYTL4 ALG13 SPIN4 STARD8 ELF4 TSPAN6 GAB3 ZDHHC15 RBM3 PPP1R3F OPHN1 NLGN3 DMD RAB40A TIMM17B PRPS1 CXorf58 DIAPH2 KCNE5 KDM6A AMOT THOC2 CENPI SMIM10L2B PDK3 NDUFA1 SLC35A2 MORC4 RBBP7 HEPH PRICKLE3 VSIG1 REPS2 ADGRG2 SCML2 GABRE GPC4 RTL8B NEXMIF TKTL1 ZRSR2 FAM120C CLCN5 SEPTIN6 EFNB1 MXRA5 FANCB ACE2 KRABD4 NOX1 GPR82 IGBP1 TENM1 SPIN2A HDX GPR173 HS6ST2 IL1RAPL2 TBC1D8B MAOB SMIM10 MTM1 PLXNA3 DLG3 PNPLA4 FUNDC2 RADX ZNF81 WDR13 ATRX ZNF275 GNL3L PBDC1 CD40LG DRP2 FGD1 ZMAT1 ZNF674 SRPX COL4A6 CXorf38 DIPK2B PNMA3 RS1 ZNF41 MOSPD1 FAM3A USP27X ARSD NDUFB11 GPR143 DOCK11 SLC16A2 CHRDL1 TBL1X TRMT2B SPRY3 TRAPPC2 LRCH2 GRIA3 EIF1AX ASB9 RRAGB TMSB15B ARHGAP4 IL1RAPL1 ACSL4 ABCD1 ZDHHC9 RAB39B GPR174 IQSEC2 SH3BGRL APEX2 SLC25A5 FRMPD4 TIMP1 NXT2 ARMCX5-GPRASP2 ATP6AP2 RGN RPL36A-HNRNPH2 PSMD10 MSL3 SH3KBP1 MID1 RAB9A MCTS1 SPIN3 PIR MAOA BEX1 CNKSR2 TMEM35A TSC22D3 TMLHE UPRT GYG2 DDX3X AMMECR1 XIAP TLR7 PCDH19 MORF4L2 G6PD HCCS LONRF3 FGF13 HUWE1 PIGA MED12 UBE2A ARMCX4 MTMR1 GRPR PJA1 OFD1 DNASE1L1 RPL39 RBM10 PGK1 USP9X TSR2 IRAK1 LANCL3 KANTR HAUS7 AVPR2 OGT TCEAL9 GK PRDX4 ZBTB33 GPRASP1 TMEM47 FAM156A POF1B ZNF711 GLRA2 GRIPAP1 PHKA1 MCF2 ATG4A CCDC22 MAGT1 F8 HTATSF1 TMEM185A RBM41 TCEAL3 ZNF280C TMEM255A COL4A5 GPR34 MAP7D3 OCRL NUDT10 AP1S2 INTS6L PDZD11 NHS RPS6KA6 SYP EBP KIF4A ARSH PTCHD1 FUNDC1 ELK1 ENOX2 PHF8 BEX4 SHROOM2 CUL4B STAG2 CYSLTR1 NAP1L2 P2RY10 APOOL CSTF2 ARHGAP6 STS BCORL1 KLHL15 CYBB TBC1D25 MBNL3 HPRT1 TCEAL2 SLC6A8 CHIC1 GABRA3 CITED1 ANOS1 NKAP EOLA2 AR ZC4H2 STK26 TRPC5 HDAC6 TFE3 RAP2C ALAS2 PGRMC1 TAF7L ARSL TXLNG CASK EDA WNK3 EIF2S3 SCML1 ATP7A ZNF182 YIPF6 CLIC2 UXT GEMIN8 CHM SLC6A14 CFAP47 ARHGEF6 NYX VCF2 SYTL5 FTSJ1 MOSPD2 TAF9B MAP3K15 MED14 GPKOW TIMM8A TMEM187 DKC1 IL13RA1 NSDHL MAP7D2 ARR3 ATP11C ZNF630 CDKL5 RENBP USP11 SH2D1A RPS6KA3 ARMCX2 ARL13A PABIR3 EMD SLITRK4 SLC25A14 DCAF8L2 EDA2R RP2 PRRG3 MAGED1 HDAC8 BCLAF3 PLS3 SMC1A KLF8 SSR4 GCNA TSPAN7 CHST7 EOLA1 USP51 NAA10 ZNF185 BRWD3 TLR8 CETN2 WDR45 PIM2 TSPYL2 SLC38A5 EGFL6 BCOR UTP14A NAP1L3 MSN PHKA2 BGN RPS4X PDZD4 IL2RG RBMX POLA1 CLDN2 MID2 RTL5 BCAP31 ARMCX3 HCFC1 SHROOM4 ARHGAP36 ACOT9 KLHL13 STEEP1 SLC25A53 PIN4 CLCN4 TMSB4X GPM6B SOWAHD FHL1 PHF6 XG JADE3 TCEANC KDM5C ZNF75D TCEAL7 RNF128 CLTRN PCDH11X MAMLD1 IDH3G PUDP NUP62CL VSIG4 ZNF449 XPNPEP2 ARAF FMR1 CTPS2 TCEAL5 NHSL2 MTMR8 SRPX2 RAB9B SUV39H1 PRRG1 UBA1 MECP2 SLC25A43 NLGN4X CCDC120 TAB3 PRKX PWWP3B PAK3 ARMCX1 RLIM SYAP1 HMGN5 TAF1 LAS1L TMEM164 TASL OTUD5 DACH2 ZNF157 TMEM31 ZXDA RPL10 WWC3 CXorf65

Column: mmc13.xlsx-Table_S12-Table_S12_List_of_the_significant_eQTL_signals; mmc14.xlsx-Table_S13-Table_S13_Replication_analysis_with_the_Japanese_dataset_for_the_significant_eQTL_signals
Genes (87): SMS EMD EBP BEX4 ARSD STK26 TMLHE TRAPPC2 WDR44 ZNF275 CYSLTR1 FTSJ1 BCAP31 FAM3A CD99L2 UBE2A MAP7D3 FMR1 ABCD1 PRKX ITM2A UBQLN2 TAF9B MPP1 TLR8 PRICKLE3 MAGEH1 HSD17B10 SOWAHD PBDC1 TMEM187 EIF2S3 ZNF185 ARMCX4 TLR7 CNKSR2 IDH3G DNASE1L1 HMGB3 PDZD4 F8 SLC25A5 SASH3 PLXNA3 NKAP F8A3 RBM41 F8A1 SAT1 MORF4L2 TCEAL4 IKBKG RTL5 OGT FAAH2 PIN4 WWC3 HNRNPH2 NDUFB11 STEEP1 MOSPD2 DOCK11 TIMP1 PCSK1N PDZD11 HDX RTL8A PGK1 FHL1 GLA BTK TSPYL2 XIAP SPIN2B TMSB4X CFP OFD1 NBDY CCNQ CHST7 SH3BGRL PRDX4 HMGN5 USP11 PLP2 LDOC1 RBMX

Column: mmc16.xlsx-Table_S15-Unnamed_1
Genes (6): FAAH2 BCAP31 PRKX PIN4 NBDY SPIN2B
